Paper: PMC13747188
Gene lists read by software from the paper's tables and supplementary files (Rummagene). Names were converted to human gene symbols, whatever the organism studied; row order is not kept.

Column: v1.xml-Table_III-Factor
Genes (5): APOE C3 C5 IL6 TREM2
